Source: Rummagene, which extracts columns of genes from supplementary tables. Genes are given as human symbols even where the study used another organism, and not in the table's order.

Genes (18): UBE2M, PSMB7, UBE2L3, PSMA6, COPS5, CUL1, PSMB2, PSMA1, PSMB4, PSMA2, FBXW7, PSMA7, PSMA4, CUL2, NEDD8, PSMA3, RBX1, TRIP12
Column: 41467_2021_22319_MOESM4_ESM.xlsx-Figure_1-Unnamed_1

Paper: PMC8024278
